Paper: PMC8966611
Source: Rummagene, which extracts columns of genes from supplementary tables. Genes are given as human symbols even where the study used another organism, and not in the table's order.

Column: Data_Sheet_1.xlsx-Gene_expression_mesencephalon-Unnamed_4
Caption: The original contributions presented in the study are included in the article/**Supplementary Material**  Click here for additional data file
Genes (9): DRD1, TH, HTR2A, GAD1, GABRA1, DRD2, TPH2, GABBR2, EN1

Column: Data_Sheet_1.xlsx-Gene_expression_septum-Unnamed_3
Caption: The original contributions presented in the study are included in the article/**Supplementary Material**  Click here for additional data file
Genes (8): PPP1R1B, GRIN2A, OXTR, DRD1, GRIN2B, DRD2, CREB1, SLC6A4

Column: fnint-16-804881.nxml--Gene_name
Caption: primers (Merck Life Science Srl, Milan, Italy) used in this work are listed in **Table 1**  Primers used for RT-qPCR5HTR2ATHTPH2GABRA1GABBR2GAD1EN1TBPHMBS
Genes (7): OXTR, DRD1, CREB1, GRIN2B, GRIN2A, PPP1R1B, DRD2

Column: fnint-16-804881.nxml--Primer_sequence_1
Caption: primers (Merck Life Science Srl, Milan, Italy) used in this work are listed in **Table 1**  Primers used for RT-qPCR5HTR2ATHTPH2GABRA1GABBR2GAD1EN1TBPHMBS
Genes (8): TPH2, TH, TBP, HMBS, GABBR2, GABRA1, EN1, GAD1
